Paper: PMC3775564
Gene lists read by software from the paper's tables and supplementary files (Rummagene). Names were converted to human gene symbols, whatever the organism studied; row order is not kept.

Column: ijo-43-02-0548.nxml--Gene_symbol; ijo-43-02-0548.pdf-2-Gene
Caption: the corresponding miR-200 family member in SCC patient tumor tissues, except ATRX/miR-200a and HFE/miR-200a (**Table III**)  Correlation between the expression of miR-200 and its regulated genes in squamous cell lung cancer patient tumors (n=57)ATRXDLC1HFEHNRNPA3ZEB1ZEB2
Genes (9): AHNAK ATRX DLC1 E2F4 HFE HNRNPA3 THBS1 UBA6 UBE2I

Column: ijo-43-02-0548.nxml--Genes; ijo-43-02-0548.pdf-4-Genes
Genes (6): ATRX DLC1 HFE HNRNPA3 ZEB1 ZEB2
